Paper: PMC9402234
Gene lists read by software from the paper's tables and supplementary files (Rummagene). Names were converted to human gene symbols, whatever the organism studied; row order is not kept.

Column: supplemental_tables_ddac073.xlsx-Supp_Table_S1-Supp_Table_S1_Potential_pathogenic_novel_variants_in_59_ACMG_genes_from_6_045_genome_data_from_QGP
Caption: alleles, variant impact and effect, a total of 74 novel variants had been selected (**Supplementary Material, Table S1**)  Click here for additional data file
Genes (27): RB1 MYH7 COL3A1 LMNA TSC2 NF2 RYR2 MYH11 SCN5A TNNT2 DSC2 MUTYH LDLR RYR1 MSH2 MYBPC3 CACNA1S TSC1 RET PMS2 TPM1 DSP DSG2 APOB MSH6 BRCA1 FBN1

Column: supplemental_tables_ddac073.xlsx-Supp_Table_S3-Unnamed_2
Caption: alleles, variant impact and effect, a total of 74 novel variants had been selected (**Supplementary Material, Table S1**)  Click here for additional data file
Genes (5): SCN5A LMNA DSP RYR2 MYBPC3
